Gene lists read by software from the paper's tables and supplementary files (Rummagene). Names were converted to human gene symbols, whatever the organism studied; row order is not kept.

Genes (18): SLC38A1 NPY1R FOLR3 DUT CPNE8 SLC2A13 IGSF6 CYP7A1 ZFHX3 MGAT5 AEBP2 LIF SFPQ TLL1 ITGA2 KCNH1 KIAA1958 DRD5
Column: pbio.0050171.st004.xls-s3-Unnamed_5
Caption: Candidate Regions for Europeans from the CE Comparison in the HapMap Data(24 KB XLS)  Click here for additional data file

Genes (22): MCM9 KCNIP4 CYP26C1 ACTN1 SLC40A1 ADGRB3 DDX18 ANXA10 DLG2 TRPS1 FBN2 CYP26B1 RB1CC1 CDH12 SLC1A3 PCDH15 PAPPA2 PI15 SETMAR EDAR KCNK16 TRPM1
Column: pbio.0050171.st007.xls-s6-Unnamed_5
Caption: Candidate Regions for Chinese from the AC Comparison in the Perlegen Data(34 KB XLS)  Click here for additional data file

Genes (53): FBN2 ALMS1 CYP39A1 PSME4 F13B TNFRSF11B SLC27A6 VWA5A EDAR PDGFC PRKCH NAT2 CXCR4 STK17B TRPS1 STOML3 SLC40A1 SENP6 GRIA4 STRN3 ATF6 FGF5 TLR2 ADAMTS6 TUBE1 NELL2 MRPS18C DDX18 PAPPA2 CDH12 GLRB LRRN1 CDR2 HS6ST3 ADAMTS3 CABP7 MAP3K1 ANKRA2 CDC14A DCC PTX3 FBXL17 GPR52 NOG SLC3A1 PREP NEGR1 FHIT ACKR3 LOXL3 ALK NKX6-1 GRIN2B
Column: pbio.0050171.st006.xls-s5-Unnamed_5
Caption: Candidate Regions for Europeans from the AE Comparison in the Perlegen Data(37 KB XLS)  Click here for additional data file

Genes (6): SLC41A2 GPR52 DRD5 LRRN1 SIM1 CDH18
Column: pbio.0050171.st008.xls-s7-Unnamed_5
Caption: Candidate Regions for Europeans from the CE Comparison in the Perlegen Data(19 KB XLS)  Click here for additional data file

Genes (65): NUP58 DNAH5 GPR65 ST18 CALCRL CDH18 RGS9 MOBP E2F5 PRKCH HS6ST3 KCNK2 CCKAR DCC CDR2 SLC24A3 RPS3A CUX2 FHL5 MYO3A SLAMF6 LSAMP FIGN CDH2 NOD1 NDUFA8 ANXA3 MPHOSPH6 PDGFRL NPY1R FGR C9 COMMD10 PI15 UTRN MGAT5 TOP2B SLC25A21 RXFP2 PYROXD2 TAF1L TIMP4 KCND2 KCNK9 CYP3A4 PFKP UNC5C DLG2 LRRN3 CNTNAP2 PAFAH1B2 BCHE ADAMTS3 ELAVL4 CDH4 DDX10 ATF6 TBC1D22A TFCP2L1 ITPR2 CDH12 SLC3A1 PRKCA GRHL2 THAP6
Column: pbio.0050171.st002.xls-s1-Unnamed_5
Caption: and the genes these regions contain. Complete lists of candidate regions are given in **Tables S2**  Candidate Regions for Europeans from the AE Comparison in the HapMap Data(37 KB XLS)  Click here for additional data file

Genes (53): STRN3 PRKCH UNC5C C9 NKX6-1 ATF6 RPS3A SLC3A1 MGAT5 BCHE NPY1R ACKR3 UTRN CYP3A4 PDGFRL CDR2 PAFAH1B2 ADAMTS6 FBXL17 LRRN1 PTX3 CDH12 STOML3 MYO3A LRRN3 PAPPA2 MPHOSPH6 ELAVL4 CDH2 ANXA3 FHL5 ANKRA2 HS6ST3 COMMD10 PI15 DLG2 GRHL2 SLC24A3 PYROXD2 PRKCA ALMS1 ADAMTS3 CUX2 ALK FBN2 GPR65 DNAH5 CYP39A1 TBC1D22A DDX10 NOG EDAR NEGR1
Column: pbio.0050171.st010.xls-s9-Unnamed_5
Caption: Combined Candidate Regions for Europeans from the AE Comparisons in the Perlegen and HapMap Data(41 KB XLS)  Click here for additional data file

Genes (67): SACK1B NPAT MOBP SMARCA5 XYLT1 CYP26B1 DCC TNFSF18 DNAH5 PPP1R3C RPEL1 TOP2B SYT7 GPR6 CNTNAP2 DLG2 ABHD5 RPL23A SLAMF6 GOLIM4 GPR65 PI15 RPL5 TPT1 ATIC GPC5 NUP58 ADAMTS6 PLEKHF2 DMRTA2 GRB14 LPL GRM3 PCDH15 CDH13 SP3 SLC30A9 CYP26C1 RYK CCT5 IFRD1 SUMO1 BCHE CDH12 FHL5 UBE3D AP4E1 TNIP1 KCND2 CASP5 GFI1 LCA5 RNF144B PIF1 PHOX2B ADAM19 RAB3B NOD1 PFKP NELL2 TBC1D22A CTIF DOCK8 PIK3CB MRPL57 LSAMP ZPBP
Column: pbio.0050171.st003.xls-s2-Unnamed_5
Caption: Candidate Regions for Chinese from the AC Comparison in the HapMap Data(32 KB XLS)  Click here for additional data file

Genes (10): PCCB CDH13 EDAR HHLA2 MCHR2 CYP26C1 KCNJ3 EML4 DEPTOR FBN2
Column: pbio.0050171.st005.xls-s4-Unnamed_5
Caption: Candidate Regions for Chinese from the CE Comparison in the HapMap Data(22 KB XLS)  Click here for additional data file

Genes (43): CNTNAP2 LCA5 SLC30A9 ABHD5 PCDH15 ACTN1 CDH13 DNAH5 PLEKHF2 DOCK8 UBE3D ATIC DLG2 PPP1R3C CYP26C1 NOD1 RPL5 RNF144B PAPPA2 PI15 GRM3 PHOX2B FHL5 NUP58 TBC1D22A XYLT1 PIF1 CDH12 FBN2 ADGRB3 IFRD1 RPL23A TOP2B GPR65 ADAM19 MCM9 CYP26B1 GPC5 GOLIM4 LSAMP SP3 ADAMTS6 BCHE
Column: pbio.0050171.st011.xls-s10-Unnamed_5
Caption: Combined Candidate Regions for Chinese from the AC Comparisons in the Perlegen and HapMap Data(41 KB XLS)  Click here for additional data file

Paper: PMC1892573
